Gene lists read by software from the paper's tables and supplementary files (Rummagene). Names were converted to human gene symbols, whatever the organism studied; row order is not kept.

Genes (9): COL16A1 GCNT3 DAND5 FAM3D POLL TRIML1 GPR12 GP9 FUT2
Column: 1471-2105-14-353.nxml--Symbol
Caption: not have been detected using ordinary least squares (OLS), adjusting for conception intention (Figure **3**)  Genes in proximity to the 10 loci with the most significant change in square-root arcsine methylation levels per one unit increase in log(RBC folate) using the ordinary least squares approachDMPK; DMWDDAND5TRIML1GP9POLLGCNT3FUT2GPR12FAM3DCOL16A1

Paper: PMC3879006
